Gene lists read by software from the paper's tables and supplementary files (Rummagene). Names were converted to human gene symbols, whatever the organism studied; row order is not kept.

Genes (2413): AARS2 AARSD1 ABCA1 ABCA10 ABCA5 ABCB6 ABCC1 ABCC10 ABCC4 ABCC5 ABCD3 ABCD4 ABCF3 ABHD14A-ACY1 ABHD3 ABHD4 ABI1 ABI2 ABI3BP ABLIM1 ABRAXAS1 ABTB1 ACAA1 ACACA ACACB ACAD10 ACADM ACADVL ACBD4 ACOT9 ACOX1 ACP1 ACSF2 ACSS2 ACTB ACTG1 ACTN1 ACTN4 ACTR2 ACTR8 ACY1 ACYP1 ADAM15 ADAM17 ADAMTS17 ADCK2 ADCY4 ADD1 ADD3 ADGRA2 ADGRA3 ADGRL2 ADIPOR1 ADIRF AFDN AFF1 AFG2B AFMID AGAP1 AGFG1 AGPAT3 AGTPBP1 AHDC1 AHI1 AIFM1 AIG1 AIMP2 AKAP11 AKAP13 AKAP9 AKIP1 AKR1A1 AKR1E2 AKT2 AKTIP ALAD ALDH7A1 ALDOA ALG1 ALG11 ALG12 ALG13 ALG5 ALG6 ALG9 ALKBH3 ALKBH6 ALMS1 ALS2 AMACR AMMECR1L AMN1 AMOTL1 AMY2B ANAPC11 ANAPC16 ANAPC5 ANAPC7 ANK2 ANKRD10 ANKRD11 ANKRD12 ANKRD13A ANKRD17 ANKRD23 ANKRD26 ANKRD28 ANKRD36 ANKRD36B ANKRD36C ANKRD39 ANKRD54 ANKRD9 ANKS1A ANKZF1 ANO6 ANXA11 ANXA2 ANXA4 ANXA6 ANXA7 AOPEP AP1B1 AP1G1 AP1S2 AP2A1 AP2B1 AP2M1 AP3B1 AP3S1 AP3S2 AP4E1 AP4M1 APBB2 APC APEH APH1A APLF APLP2 APP APTX ARF3 ARFGAP2 ARFIP1 ARFIP2 ARHGAP17 ARHGAP21 ARHGAP32 ARHGEF1 ARHGEF10L ARHGEF11 ARHGEF12 ARHGEF2 ARHGEF25 ARHGEF40 ARHGEF6 ARHGEF7 ARHGEF9 ARID1B ARID5A ARIH2 ARL1 ARL6IP4 ARMC10 ARMC8 ARMCX5-GPRASP2 ARNT ARPC4 ARPP19 ARRB1 ARV1 ASAP1 ASB3 ASB8 ASCC1 ASL ASPH ASPSCR1 ATAD2B ATE1 ATG10 ATG16L1 ATG4B ATG4C ATG7 ATG9A ATOX1 ATP13A3 ATP1B3 ATP2B1 ATP2B4 ATP5F1C ATP5F1D ATP5MC1 ATP5MF ATP5PD ATP6V1E1 ATP6V1H ATP7A ATP8A1 ATP9B ATRIP ATRX ATXN2 ATXN3 ATXN7 AUP1 B4GALT3 BABAM1 BABAM2 BACE1 BAG6 BAHCC1 BAHD1 BANF1 BAZ1A BAZ2B BBIP1 BBS1 BBS4 BBX BCAP31 BCAS2 BCAS3 BCKDK BCL2L11 BCL2L12 BCL2L13 BCL7B BCL9 BCL9L BCLAF1 BCS1L BDH2 BECN1 BEND5 BEX3 BIN1 BIRC6 BLCAP BLOC1S5 BLTP1 BLTP2 BLZF1 BMAL1 BMF BMPER BNIP2 BOD1 BORCS8-MEF2B BPNT2 BPTF BRAF BRAT1 BRCA1 BRCC3 BRD10 BRD2 BRD7 BRD8 BRF1 BSDC1 BTBD1 BTF3L4 BTRC BZW1 C11orf58 C1QA C1RL C1orf52 C2CD2L C2CD3 C2CD5 C2orf76 C5orf22 C8orf58 CA11 CAB39L CABIN1 CACNA2D1 CACNB1 CALD1 CALM2 CALU CAMK2D CAMK2G CAMSAP1 CAMSAP2 CAMTA2 CAPN2 CAPN3 CAPN7 CAPRIN1 CAPRIN2 CAPZB CARD8 CARF CARM1 CARS1 CASK CASP8 CAST CBR4 CBX1 CBX7 CC2D1B CCDC125 CCDC14 CCDC28B CCDC32 CCDC66 CCDC7 CCDC88A CCDC90B CCDC91 CCM2 CCNC CCNDBP1 CCNH CCNI CCNL1 CCNL2 CCNQ CCNT2 CCNY CCPG1 CCSER2 CCT3 CCT7 CD151 CD163 CD302 CD34 CD44 CD46 CD58 CD59 CD99 CDC16 CDC27 CDC37 CDC42BPA CDC42BPB CDC42SE1 CDC73 CDIN1 CDK10 CDK11B CDK16 CDK19 CDK2 CDK5RAP1 CDK5RAP2 CDKAL1 CDKN1C CEBPZOS CELF1 CELF2 CENPC CENPP CENPT CENPX CEP135 CEP164 CEP170 CEP192 CEP290 CEP295 CEP350 CEP57L1 CEP63 CEP70 CEP78 CEP85 CERS5 CERS6 CERT1 CFAP410 CFAP44 CFAP68 CFAP69 CFL2 CFLAR CGGBP1 CGRRF1 CHCHD5 CHCHD7 CHD2 CHD4 CHD6 CHD8 CHFR CHID1 CHMP1A CHMP3 CHP1 CHURC1 CIC CIPC CIRBP CIZ1 CKLF CLASP1 CLASP2 CLCN3 CLCN6 CLDN12 CLDND1 CLIP1 CLK1 CLK2 CLK4 CLN3 CLN6 CLPX CLSTN1 CLTA CLTB CLTC CLYBL CMC2 CNBP CNEP1R1 CNIH1 CNN2 CNOT10 CNOT7 CNOT8 CNPY3 CNST CNTRL CNTROB COA8 COG1 COG4 COL12A1 COL13A1 COL15A1 COL4A5 COL6A3 COLEC12 COMMD7 COP1 COPS3 COPS5 COPS7A COPZ1 COQ8B CORO1C COX11 COX16 CPEB2 CPEB3 CPLANE1 CPNE1 CPNE3 CPPED1 CPSF4 CPT1B CPTP CRAMP1 CRAT CREBBP CRELD1 CREM CRIM1 CROCC CRYZL1 CSAD CSDE1 CSNK1A1 CSNK1G1 CSNK2A1 CSPP1 CTBP2 CTDSPL2 CTIF CTNND1 CTSL CTTN CUL2 CUL3 CUTC CUX1 CWF19L1 CXXC1 CYB5R1 CYBC1 CYLD CYP2R1 DAB2 DALRD3 DAP3 DBI DBN1 DCAF10 DCAF11 DCAF5 DCAF6 DCAF8 DCAKD DCBLD1 DCN DCP1A DCTN1 DCTN4 DCUN1D2 DCXR DDB2 DDHD2 DDI2 DDR2 DDX1 DDX17 DDX19B DDX27 DDX39B DDX3X DDX41 DDX42 DDX5 DDX51 DDX55 DDX6 DDX60L DECR1 DEK DEMA1 DENND1B DENND2C DENND4C DEPDC5 DERA DERL2 DGAT1 DGCR6L DGLUCY DGUOK DHDDS DHPS DHRS1 DHX35 DIABLO DIAPH1 DIAPH2 DICER1 DIS3L DKC1 DLG1 DLG2 DMD DMPK DMTF1 DMWD DMXL1 DMXL2 DNAAF9 DNAJB4 DNAJC10 DNAJC16 DNAJC19 DNAJC21 DNAJC27 DNAJC8 DNM1L DNM2 DOCK1 DONSON DPF2 DPH5 DPM1 DPP8 DPY19L2 DPY19L4 DPY30 DRC4 DRG2 DROSHA DST DSTYK DTYMK DUS1L DUS3L DUSP11 DUSP3 DVL1 DYNC2H1 DYNLT1 DYRK1A DYRK4 DYSF DZIP1 DZIP3 E2F6 EAF2 EBPL EED EEF1D EFR3A EFTUD2 EGFL7 EGFLAM EGLN1 EHBP1 EHBP1L1 EHMT2 EI24 EIF2AK4 EIF2B5 EIF2D EIF2S2 EIF3E EIF3I EIF3L EIF3M EIF4A1 EIF4A2 EIF4B EIF4E2 EIF4E3 EIF4G2 EIF4G3 ELAC1 ELAPOR2 ELMO2 ELMOD3 ELOB ELOVL1 ELP2 ELP6 EMC4 EMD EMG1 EMP3 EMSY ENAH ENO1 ENOSF1 ENPP2 ENTPD5 ENTPD6 ENTR1 ENY2 EOGT EOLA2 EP400 EPB41 EPB41L2 EPB41L3 EPN1 EPN2 EPS15 EPS15L1 ERBIN ERC1 ERCC1 ERCC3 ERCC6L2 ERCC8 ERG ERI2 ERI3 ERO1A ETFA ETFRF1 ETHE1 EWSR1 EXD2 EXOC6 EXOC7 EXOSC3 EXOSC9 EYA3 EZH1 EZH2 FAAH FAHD2A FAHD2B FAM114A2 FAM120C FAM131A FAM135A FAM13A FAM149A FAM162A FAM168A FAM193A FAM193B FAM228B FAM229B FAM32A FAM3A FAM50A FANCG FANCL FANCM FARS2 FASTKD1 FASTKD4 FAXDC2 FBLN2 FBXL12 FBXO22 FBXO25 FBXO3 FBXO31 FBXO7 FBXW11 FDPS FECH FERMT2 FES FEZ2 FGD4 FGFR1 FGGY FHL1 FIGNL1 FIS1 FKBP10 FKBP7 FKTN FLAD1 FLNA FLNB FLOT1 FMNL3 FN1 FNBP1 FNDC3B FNTA FNTB FOXJ3 FOXN2 FOXN3 FPGT-TNNI3K FRMD4A FRS2 FRYL FSAF1 FSD1L FTO FTSJ1 FTSJ3 FUBP1 FUZ FXR1 FYRD1 FYTTD1 G3BP2 G6PD GAB1 GABARAPL1 GABPB1 GABPB2 GALK2 GALT GAN GANC GBA2 GBF1 GCFC2 GCOM1 GCSH GEMIN2 GFM1 GFPT1 GFPT2 GGA1 GGA3 GGCX GGPS1 GIGYF1 GIGYF2 GIPC1 GIT2 GKAP1 GLE1 GLMN GLMP GLRX3 GLS GLT8D1 GLUL GLYR1 GNAS GNB1 GNL3 GNPAT GOLGA2 GOLGA3 GOLGA4 GOLGA8A GOLGB1 GOLIM4 GOLM2 GON4L GOPC GOSR2 GPATCH11 GPATCH2L GPATCH4 GPATCH8 GPBP1 GPBP1L1 GPCPD1 GPD2 GPI GPNMB GPS1 GPS2 GPSM2 GRB10 GRHPR GRK2 GRN GSE1 GSK3B GSN GSTA4 GSTK1 GSTM4 GSTO1 GSTZ1 GTF2H2 GTF2H3 GTF2I GTF2IRD2B GTF3A GTF3C2 GTPBP10 GUCD1 GUK1 GXYLT2 H2AZ2 HAAO HACL1 HADHB HARS2 HAUS4 HBS1L HCFC1R1 HDAC3 HDAC4 HDAC6 HDHD5 HDIP1 HDLBP HEATR5A HEATR6 HECTD1 HEMK1 HERC1 HERPUD1 HERPUD2 HEXA HEXD HIBCH HIKESHI HLA-DMB HLCS HM13 HMG20B HMGCL HMGN1 HMGN3 HMGXB4 HNRNPA1 HNRNPC HNRNPD HNRNPDL HNRNPH1 HNRNPH3 HNRNPK HNRNPL HNRNPLL HNRNPM HOOK3 HP1BP3 HPS1 HPS4 HSCB HSD11B1L HSDL1 HSDL2 HSF1 HSF2 HSF4 HSPA9 HSPG2 HUWE1 HYCC2 HYI IAH1 IBTK ICA1L IDE IDH3A IDH3B IDH3G IDS IFFO2 IFI27L1 IFI44 IFRD1 IFT81 IFT88 IL17RC ILF3 ILK IMMP1L IMMT IMPA2 IMPDH2 INF2 ING3 ING4 INPP4A INPP4B INPP5B INPP5F INPP5K INPPL1 INSR INTS10 INTS13 INTS3 INTS6L INTS9 INVS IP6K2 IPO11 IPO7 IQCB1 IQGAP1 IRAK4 IRF7 ISCU ISOC2 IST1 ITCH ITGA7 ITGA9 ITGB1 ITGB3BP ITGB5 ITSN2 IVNS1ABP IWS1 JADE2 JARID2 JMJD8 KALRN KANSL2 KANSL3 KARS1 KAT6A KATNA1 KBTBD2 KCTD20 KCTD9 KDM1B KDM2A KDM4A KDM4C KDM5A KDM5C KDM6A KIAA0753 KIAA1191 KIAA1217 KIAA1328 KIAA1586 KIDINS220 KIF13A KIF16B KIF1B KIF20B KIF21A KITLG KLC1 KLHDC10 KLHDC2 KMT2C KMT2D KMT5B KNOP1 KPNA1 KRIT1 KSR1 KTN1 L3HYPDH L3MBTL2 LAMA2 LAMB1 LAMP2 LAMTOR2 LARP1 LARP4 LARP4B LARP7 LCLAT1 LCMT1 LCOR LCORL LDAF1 LEMD2 LEPROT LETMD1 LGALS1 LGMN LIAS LIG1 LIMA1 LIMCH1 LIMS1 LIN54 LMAN2L LMBR1 LMCD1 LMNA LMO7 LNPEP LNPK LONP2 LONRF1 LPIN1 LPIN2 LRCH3 LRIF1 LRIG3 LRP12 LRRC20 LRRC23 LRRC28 LRRC40 LRRFIP1 LRRFIP2 LRRK2 LSM2 LTAP1 LTBP1 LTBP4 LTN1 LUC7L3 LYRM1 LZIC LZTR1 MACF1 MACROH2A1 MAD1L1 MADD MALT1 MAN1B1 MAN2A2 MAN2B1 MAN2C1 MANBAL MAP2K2 MAP2K4 MAP2K7 MAP3K7 MAP4 MAP4K3 MAP4K4 MAPDA MAPK12 MAPK14 MAPK1IP1L MAPK3 MAPK9 MAPKAP1 MAPKAPK5 MARK2 MARK3 MARK4 MAST2 MAST4 MATCAP1 MATR3 MAU2 MBD1 MBD2 MBIP MBNL1 MBNL2 MBTD1 MBTPS1 MCCC1 MCEE MCFD2 MCL1 MCM3AP MCM8 MDM4 MDP1 MEAF6 MEAK7 MECR MED1 MED12 MED14 MED17 MED24 MEF2A MEF2C MEF2D MEIS1 MET METTL13 METTL15 METTL16 METTL17 METTL22 METTL25B METTL26 METTL3 METTL6 MFAP3 MFF MFGE8 MFN2 MFSD1 MFSD11 MFSD8 MGA MGRN1 MGST2 MIA2 MIB2 MICAL3 MICOS10-NBL1 MICU1 MINDY3 MIOS MIPOL1 MITD1 MITF MKNK1 MKNK2 MLF1 MLH1 MLH3 MLLT10 MLLT6 MLST8 MMS19 MOB4 MON1A MON2 MORF4L2 MPDU1 MPDZ MPHOSPH9 MPI MPV17 MRE11 MRI1 MRNIP MRPL1 MRPL10 MRPL32 MRPL42 MRPL43 MRPL52 MRPS10 MRPS18B MRPS18C MRPS28 MRPS33 MRPS35 MRPS6 MRRF MRTFB MS4A6A MSI2 MSL1 MSRB3 MT1X MTA3 MTAP MTCH2 MTDH MTERF4 MTFR1 MTG1 MTHFSD MTMR1 MTMR12 MTMR14 MTMR2 MTMR3 MTNAP1 MTR MTRF1L MTRR MTSS1 MTUS1 MTX3 MUTYH MVK MXI1 MXRA7 MXRA8 MYCBP2 MYH10 MYL6 MYO18A MYO19 MYO1B MYO5C MYSM1 N4BP2 N4BP2L1 N4BP2L2 NAA25 NAA60 NAB1 NAB2 NACA NADK2 NAGLU NAP1L1 NAP1L4 NAV1 NBAS NBN NBPF1 NBPF14 NCBP2 NCKIPSD NCOA1 NCOA2 NCOA4 NCOR1 NCOR2 NDEL1 NDRG2 NDUFA10 NDUFA12 NDUFA3 NDUFA5 NDUFAF1 NDUFAF5 NDUFAF6 NDUFAF7 NDUFB5 NDUFS1 NDUFS2 NDUFS4 NDUFV3 NECAB3 NEDD1 NEDD4 NEDD4L NEK1 NEK11 NEK3 NEK7 NELFCD NEMF NEO1 NEURL4 NEXN NF1 NF2 NFAT5 NFATC3 NFE2L1 NFIB NFIC NFIX NGLY1 NHLRC3 NIBAN1 NIN NIPA2 NIPSNAP2 NIT2 NKAPD1 NKIRAS2 NME3 NOL10 NOL3 NOL8 NOL9 NOM1 NONO NOP56 NOP58 NOTCH2 NOTCH3 NPEPPS NPL NPRL2 NPRL3 NPTN NQO1 NQO2 NR2C1 NR2C2 NRDC NREP NRIP1 NRP1 NRSN2 NSMCE4A NSUN2 NSUN3 NSUN4 NSUN6 NT5C NT5C2 NT5C3A NTPCR NUCB2 NUDT2 NUDT22 NUDT5 NUDT9 NUMA1 NUP188 NUP214 NUP42 NUP50 NUP58 NUP62 NUP85 NUP98 NVL NXPE3 OARD1 OBSCN OBSL1 OCIAD1 OCIAD2 OCRL ODF2 ODF2L OFD1 OGA OGDH OGT OMA1 OPA1 OPHN1 ORC3 ORC4 OSBPL1A OSBPL2 OSBPL3 OSBPL6 OSBPL8 OSBPL9 OSGEP OSTF1 OTUD6B OXA1L OXNAD1 OXR1 P4HA1 P4HA2 PABPC1 PABPC4 PACRGL PACS2 PACSIN2 PACSIN3 PAK4 PALLD PALM PALM2AKAP2 PAN3 PAPOLA PAQR3 PARD3 PARG PARN PARP10 PARP12 PARP6 PARVB PATL1 PBRM1 PBX1 PCBP2 PCED1A PCM1 PCMT1 PCMTD1 PCNP PCNT PCYT2 PDCD10 PDCD2 PDCD6IP PDE10A PDE8A PDGFRB PDIA5 PDK1 PDLIM2 PDLIM3 PDLIM5 PDLIM7 PDP1 PDPR PDXDC1 PEAK1 PECAM1 PELO PEMT PER3 PES1 PEX19 PEX2 PEX26 PEX5 PFKFB3 PFKM PFN2 PGAP2 PGD PHACTR2 PHC1 PHF1 PHF11 PHF20 PHF20L1 PHF21A PHF23 PHF3 PHKA2 PHKB PHLDB1 PHLDB2 PHPT1 PHTF1 PHTF2 PHYKPL PIBF1 PICALM PICK1 PIGF PIGG PIGP PIGT PIGX PIK3C2A PIK3C3 PIKFYVE PILRB PIN4 PIP4P2 PIP5K1A PIR PKD1 PKIG PKM PKP4 PLA2G12A PLAGL1 PLD1 PLEC PLEKHA2 PLEKHA3 PLEKHA4 PLEKHB2 PLEKHM2 PLPP1 PLSCR1 PLSCR3 PLSCR4 PLXND1 PMS1 PMS2 PNISR PNKP POC1B POFUT1 POFUT3 POGLUT1 POGZ POLB POLDIP3 POLG POLK POLL POLR3GL POMGNT2 POP5 POT1 PPA2 PPFIA1 PPFIBP1 PPFIBP2 PPHLN1 PPIE PPIL3 PPIP5K2 PPM1L PPM1M PPOX PPP1CC PPP1R12A PPP1R12B PPP2R2D PPP3CA PPP3CB PPP3CC PPP4C PPP4R2 PPP4R3A PPP6C PPP6R2 PPP6R3 PQBP1 PRDM2 PRDM5 PRELID3B PREPL PRIMPOL PRKAB2 PRKAG1 PRKAR2A PRKD3 PRKRA PRMT2 PRMT5 PRMT7 PRORP PRPF18 PRPF3 PRPF39 PRPF40A PRPSAP2 PRR14 PRRC2A PRRC2B PRRC2C PRUNE1 PSAP PSMA4 PSMA5 PSMC5 PSMD6 PSMD9 PSME1 PSME2 PSMG1 PSMG4 PTBP2 PTBP3 PTCD3 PTDSS2 PTGDS PTGES2 PTGES3 PTGES3L-AARSD1 PTGR1 PTK2 PTP4A3 PTPMT1 PTPN2 PTPN3 PTPN4 PTPRA PTPRE PTPRM PTPRS PTPRU PTS PUF60 PUM1 PUM2 PUS1 PUS7 PUS7L PVR PWWP2A PXK PXMP4 PXN QKI QTMAN R3HDM1 R3HDM2 RAB11FIP5 RAB18 RAB28 RAB30 RAB34 RAB35 RAB3GAP1 RAB5C RAB5IF RAB6A RABEP1 RABEPK RABGAP1 RABGAP1L RABGGTA RAC1 RAD23A RAD51C RAD52 RAF1 RALGAPA1 RALGAPA2 RALGPS2 RALY RANBP10 RANGRF RAP1GDS1 RAPGEF1 RAPGEF2 RAPGEF6 RAPH1 RARS2 RASAL2 RASSF8 RAVER2 RB1CC1 RBBP6 RBBP8 RBBP9 RBFOX2 RBIS RBL1 RBL2 RBM19 RBM25 RBM26 RBM27 RBM3 RBM33 RBM38 RBM39 RBM41 RBM5 RBM6 RBMS2 RBMX RBPJ RBSN RC3H1 RC3H2 RCBTB2 RCOR3 RDH13 RECQL REEP3 RERE REV1 RFC1 RFC2 RFFL RFNG RFT1 RFXANK RGL2 RHBDF1 RHOBTB1 RHOC RHOQ RHOT1 RHOT2 RHOU RIC8A RIC8B RICTOR RIDA RIF1 RIGI RILPL1 RIMKLB RIOK1 RIOK3 RMC1 RMDN1 RMDN2 RMP64 RNF10 RNF115 RNF123 RNF126 RNF13 RNF14 RNF144B RNF146 RNF170 RNF181 RNF19A RNF217 RNF34 RNF38 RNF41 RNH1 RNLS RNMT RNPS1 RO60 ROCK1 RPAIN RPE RPGR RPL10 RPL13A RPL17 RPL21 RPL22L1 RPL41 RPL7L1 RPLP0 RPLP1 RPN2 RPP14 RPP21 RPRD1A RPS11 RPS12 RPS15A RPS16 RPS24 RPS25 RPS27 RPS5 RPS6KB2 RPS6KC1 RPUSD4 RRN3 RSAD1 RSRC1 RTCA RTN3 RTTN RUFY3 RUSF1 RWDD1 RWDD2B RYK SAMD4A SANBR SAP30BP SAP30L SAR1B SARAF SARNP SART3 SAT1 SATB1 SAXO6 SBNO1 SCAF11 SCAF8 SCAPER SCARB1 SCLT1 SCP2 SCRIB SDAD1 SDCCAG8 SDR39U1 SEC11A SEC14L1 SEC16A SEC24A SEC24B SEC24C SEC31A SEC61A2 SECISBP2 SECISBP2L SEH1L SELENBP1 SELENOH SELENON SEMA4C SEMA6C SENP1 SENP6 SENP7 SERBP1 SERINC1 SERPINB6 SESTD1 SETD3 SETD4 SETD5 SETDB2 SETX SF3B1 SFI1 SFXN4 SGCB SGCD SGCE SGSM2 SGSM3 SH3BP2 SH3D19 SH3KBP1 SH3PXD2A SH3YL1 SHFL SHMT2 SHPRH SHROOM4 SIDT2 SIGIRR SIK3 SIKE1 SIPA1L2 SIRT2 SIRT5 SKA2 SLAIN2 SLC12A2 SLC12A6 SLC16A4 SLC20A1 SLC22A17 SLC25A12 SLC25A13 SLC25A16 SLC25A26 SLC25A3 SLC25A32 SLC25A39 SLC27A1 SLC27A3 SLC2A11 SLC2A8 SLC30A6 SLC35A1 SLC35B1 SLC35B3 SLC35H1 SLC37A3 SLC38A10 SLC38A6 SLC38A9 SLC39A13 SLC39A9 SLC41A3 SLC44A2 SLC46A1 SLC4A7 SLC50A1 SLC66A2 SLC66A3 SLC67A2 SLC71A2 SLC7A6 SLC8B1 SLC9A9 SLC9B2 SLC9D1 SLFN12 SLMAP SLTM SMAD2 SMAD3 SMAP1 SMARCA1 SMARCA2 SMARCA4 SMARCAD1 SMARCAL1 SMARCC2 SMARCD1 SMC1A SMC2 SMC6 SMCHD1 SMG1 SMG5 SMG6 SMG7 SMG9 SMTN SMYD2 SMYD3 SNAPIN SNRNP48 SNRNP70 SNRPA1 SNRPB SNRPG SNRPN SNTB2 SNW1 SNX1 SNX13 SNX21 SNX6 SOCS7 SORBS1 SORBS3 SOS1 SP100 SP110 SPAG16 SPAG9 SPATA7 SPATS2 SPG11 SPG7 SPICE1 SPIDR SPIRE1 SPNS1 SPOP SPOUT1 SPRYD7 SPTAN1 SPTLC1 SRP54 SRP9 SRPX SRRM2 SRSF1 SRSF11 SRSF2 SRSF3 SRSF4 SRSF5 SRSF7 SSBP2 SSH2 SSRP1 SSX2IP ST3GAL1 ST3GAL3 ST3GAL5 ST6GALNAC4 ST7L STAB1 STAC3 STAG1 STAG2 STARD10 STARD3 STARD3NL STAT1 STAT5A STAU1 STAU2 STK16 STK25 STK40 STRADA STRBP STRN STRN3 STRN4 STUB1 STX18 STX8 STXBP5 STYXL1 SUCLG1 SUCO SUGT1 SULF1 SULF2 SUMF1 SUMF2 SUN1 SUN2 SUOX SUPT7L SUPV3L1 SVIL SYNC SYNE1 SYNE2 SYNJ1 SYNJ2BP SYNRG TAB2 TAB3 TACC1 TACC2 TAF12 TAF1D TAF2 TANC1 TANC2 TANGO2 TANK TARBP1 TARBP2 TARS3 TASOR2 TASP1 TATDN1 TATDN3 TAX1BP1 TBC1D1 TBC1D12 TBC1D14 TBC1D15 TBC1D17 TBC1D24 TBC1D25 TBC1D4 TBC1D5 TBC1D8 TBC1D9B TBCD TBCE TBCK TBL1XR1 TBL2 TCF25 TCF3 TCF4 TCF7L2 TCOF1 TCP1 TCP11L2 TCTN1 TCTN2 TDG TDRD3 TEAD2 TEAD3 TECR TEK TENM4 TENT2 TEPSIN TERF1 TET2 TFDP1 TFDP2 TFPI TGFBR3 THADA THAP6 THBS3 THOC2 THOC5 THOC6 TIA1 TIAL1 TIMM17B TIMM23B TIMM8A TJAP1 TJP1 TLE1 TLE2 TLE3 TLE4 TLN2 TM2D1 TM7SF2 TM7SF3 TMBIM1 TMBIM6 TMCC1 TMED2 TMEM106C TMEM11 TMEM117 TMEM120A TMEM126A TMEM128 TMEM129 TMEM134 TMEM14B TMEM161B TMEM164 TMEM167B TMEM175 TMEM176A TMEM184B TMEM185A TMEM214 TMEM222 TMEM245 TMEM248 TMEM263 TMEM38B TMEM39A TMEM59 TMEM69 TMEM70 TMEM80 TMEM98 TMLHE TMPO TMTC1 TMX3 TNFRSF19 TNFSF10 TNK2 TNPO1 TNPO2 TNRC6A TNS1 TNS3 TOE1 TOGARAM1 TOM1L2 TOP3A TOR2A TOR3A TP53I11 TP53I13 TPCN1 TPD52L2 TPM1 TPM2 TPM3 TPP2 TPR TPRA1 TPRKB TPT1 TRA2A TRAF3 TRAF3IP2 TRAPPC6B TRAPPC8 TRAPPC9 TRIM16 TRIM3 TRIM33 TRIM37 TRIM68 TRIP12 TRIP4 TRMT11 TRMT13 TRMT2B TRMT6 TRMU TRNAU1AP TRO TRPC1 TRPM7 TRPS1 TRPT1 TRRAP TSC2 TSC22D2 TSEN15 TSFM TSLIG1 TSNAX TSPAN17 TTC3 TTC31 TTC38 TTC7A TTI2 TTLL11 TTLL3 TTN TTYH3 TUBGCP4 TUBGCP5 TUG1 TULP4 TUSC3 TVP23B TVP23C TWNK TXN2 TXNDC16 TXNL1 TXNL4A TXNRD1 TYMP U2AF1L4 UBA2 UBA3 UBA52 UBAC2 UBAP2L UBE2D3 UBE2F UBE2G1 UBE2Q2 UBE3A UBE4A UBE4B UBFD1 UBL5 UBN1 UBQLN1 UBR2 UBR3 UBR4 UBR5 UBXN4 UCKL1 UEVLD UFD1 UFSP2 UIMC1 UNC13B UNC45A UNKL UPF3A UPRT UQCC1 UQCC6 UQCRH URB1 USO1 USP16 USP22 USP24 USP25 USP28 USP32 USP33 USP34 USP37 USP38 USP39 USP40 USP47 USP5 USP53 USP54 UST UTP4 UTP6 UVRAG VAPA VARS2 VCAN VCL VCPKMT VDAC2 VEGFA VEGFB VEZT VHL VIPAS39 VKORC1 VMP1 VPS13B VPS13D VPS26C VPS28 VPS29 VPS37A VPS39 VPS41 VPS72 VPS8 VRK1 VRK2 VRK3 VWA8 WARS1 WASHC2A WASHC2C WASHC3 WASHC4 WBP1 WDFY3 WDR11 WDR27 WDR35 WDR41 WDR45 WDR6 WDR7 WDR73 WDR75 WDR77 WHAMM WHR1 WIPI2 WNK1 WSB1 XAF1 XIAP XPNPEP1 XPO1 XPO4 XRN1 XRN2 XRRA1 YAF2 YBEY YBX1 YBX3 YEATS4 YIF1A YIPF1 YIPF4 YKT6 YLPM1 YME1L1 YTHDC1 YWHAB YWHAE YWHAZ YY1AP1 ZBTB2 ZBTB20 ZBTB43 ZC3H11A ZC3H13 ZC3H14 ZC3H7A ZCCHC10 ZCCHC17 ZCCHC2 ZCWPW2 ZDHHC16 ZDHHC17 ZDHHC21 ZDHHC4 ZEB1 ZFAND4 ZFAND5 ZFP62 ZFPL1 ZFX ZFYVE16 ZFYVE27 ZFYVE9 ZGPAT ZGRF1 ZHX3 ZKSCAN5 ZMYM1 ZMYM2 ZMYM4 ZMYM5 ZMYND11 ZNF106 ZNF134 ZNF136 ZNF138 ZNF140 ZNF141 ZNF17 ZNF202 ZNF226 ZNF227 ZNF232 ZNF248 ZNF253 ZNF254 ZNF264 ZNF267 ZNF276 ZNF280D ZNF3 ZNF30 ZNF302 ZNF33B ZNF346 ZNF347 ZNF354A ZNF426 ZNF43 ZNF431 ZNF461 ZNF462 ZNF471 ZNF473 ZNF480 ZNF484 ZNF507 ZNF512 ZNF518A ZNF528 ZNF529 ZNF532 ZNF559-ZNF177 ZNF562 ZNF568 ZNF571 ZNF573 ZNF577 ZNF586 ZNF589 ZNF592 ZNF606 ZNF608 ZNF615 ZNF616 ZNF621 ZNF638 ZNF639 ZNF641 ZNF655 ZNF664 ZNF678 ZNF680 ZNF692 ZNF7 ZNF706 ZNF786 ZNF791 ZNF827 ZNF84 ZNF875 ZNF91 ZNG1E ZSWIM7 ZZEF1
Column: DataSheet2.CSV--Unnamed_1
Caption: Click here for additional data file

Paper: PMC9478865 (part 2 of 2)
